Source: Rummagene, which extracts columns of genes from supplementary tables. Genes are given as human symbols even where the study used another organism, and not in the table's order.

Genes (36): ABCB1, ABCC9, ADH1B, ADH1C, ADHFE1, ALDH1A1, ALDH1A2, ALDH1A3, ALDH2, AOX1, CAT, CES1, CHST3, CYP39A1, DHRS3, DPYD, FMO2, GPX2, GPX3, GSTA1, GSTM2, GSTM5, HSD11B1, HSD17B11, MGST1, NAT1, PDE3B, PPARG, SLC13A2, SLC22A3, SLC28A3, SLC2A4, SLC7A5, SOD3, SULF1, TAP1
Column: Table1.xlsx-ADME_DEG_name-x

Genes (6): ADHFE1, ALDH2, GSTM2, HSD11B1, SLC7A5, TAP1
Column: Table2.xlsx-Univariate_Cox_Analysis-ALDH1A1

Paper: PMC12174373
